Paper: PMC13680106
Gene lists read by software from the paper's tables and supplementary files (Rummagene). Names were converted to human gene symbols, whatever the organism studied; row order is not kept.

Column: JOG-52-0-s003.xlsx-Table_S_1-MD-RGs
Genes (23): MTFP1, MTFR1, MFF, OPA1, MIGA1, DNM1L, MFN1, PLD6, ARL2, MTFR2, OMA1, FIS1, MIEF1, MUL1, MIEF2, MTCH2, SPIRE1, ARMC10, MIGA2, SLC25A46, RAB24, STX17, MFN2

Column: JOG-52-0-s003.xlsx-Table_S_2-Gene
Genes (5): KCND2, GLUL, GAPDH, GPX3, HSPA2
